Paper: PMC13513939
Source: Rummagene, which extracts columns of genes from supplementary tables. Genes are given as human symbols even where the study used another organism, and not in the table's order.

Column: v1.xml-Table_1-Molecule
Genes (6): ADAM17, DPP4, ACE2, TMPRSS4, NRP1, TMPRSS2
